Gene lists read by software from the paper's tables and supplementary files (Rummagene). Names were converted to human gene symbols, whatever the organism studied; row order is not kept.

Genes (120): ADCY1, ADCY2, ADCY3, ADCY4, ADCY5, ADCY6, ADCY7, ADCY8, ADCY9, ALOX12, ASIC1, ASIC2, ASIC3, ASIC4, ASIC5, BDKRB1, BDKRB2, CALM1, CALM2, CALM3, CALML3, CALML4, CALML5, CALML6, CAMK2A, CAMK2B, CAMK2D, CAMK2G, CYP2J2, F2RL1, GNAQ, GNAS, HRH1, HTR2A, HTR2B, HTR2C, IGF1, IL1B, IL1R1, IL1RAP, ITPR1, ITPR2, ITPR3, JMJD7-PLA2G4B, KNG1, MAP2K3, MAP2K6, MAPK10, MAPK11, MAPK12, MAPK13, MAPK14, MAPK8, MAPK9, MCOLN1, MCOLN2, MCOLN3, MLKL, NGF, NTRK1, P2RY2, PIK3CA, PIK3CB, PIK3CD, PIK3R1, PIK3R2, PIK3R3, PLA2G4A, PLA2G4B, PLA2G4C, PLA2G4D, PLA2G4E, PLA2G4F, PLA2G6, PLCB1, PLCB2, PLCB3, PLCB4, PLCG1, PLCG2, PPP1CA, PPP1CB, PPP1CC, PRKACA, PRKACB, PRKACG, PRKCA, PRKCB, PRKCD, PRKCE, PRKCG, PRKCH, PRKCQ, PTGER2, PTGER4, RIPK1, RIPK3, SRC, TRPA1, TRPC1, TRPC3, TRPC4, TRPC4AP, TRPC5, TRPC6, TRPC7, TRPM1, TRPM2, TRPM3, TRPM4, TRPM5, TRPM6, TRPM7, TRPM8, TRPV1, TRPV2, TRPV3, TRPV4, TRPV5, TRPV6
Column: Table1.docx-2-Supplementary_Table_3_TCRGs

Paper: PMC11300240
